Source: Rummagene, which extracts columns of genes from supplementary tables. Genes are given as human symbols even where the study used another organism, and not in the table's order.

Genes (17): APLP2, AS3MT, CACNA1C, CACNB2, CRYZ, EIF2AK2, FAM114A2, GATAD2A, GNL3, LYPD2, NGEF, PDE4D, QTMAN, SDCCAG8, SNX8, TCF4, TYW5
Column: v1.xml-Table_2-Unnamed_8

Paper: PMC4255904
